Paper: PMC9958637
Gene lists read by software from the paper's tables and supplementary files (Rummagene). Names were converted to human gene symbols, whatever the organism studied; row order is not kept.

Column: medicina-59-00358.nxml--ID
Caption: IKZF3, and ITGA8 was correlated with poor outcomes. The correlation coefficients are shown in **Table 1**  Multivariate Cox regression analysis for the prognostic signature based on the six ANRGsHK2ITGA5ROCK1TP53IKZF3ITGA8
Genes (6): ROCK1, ITGA8, TP53, ITGA5, IKZF3, HK2
